Paper: PMC12202048
Source: Rummagene, which extracts columns of genes from supplementary tables. Genes are given as human symbols even where the study used another organism, and not in the table's order.

Column: bpaf036.nxml-Table_1-Upregulated_genes_carrying_UTR_mutations_in_Neuro293
Genes (33): ACSS1, ATP8B3, C1GALT1C1, CACNA1I, CCNE1, CELSR3, CHAF1B, CHD5, CHST1, CNTFR, FBXO41, IPO7, KCNA2, KCNS2, LARGE2, MGAT5B, MTCL3, MVP, NCKAP5L, NCOA2, NEFH, NFASC, NPTXR, OLFM2, PAK4, RBM15B, RREB1, SPR, SSR4, SYNJ1, TRIM25, TTK, ZNF608

Column: bpaf036.nxml-Table_1-Unnamed_7
Genes (30): AP3S1, ATP1B2, CDK5R1, CHRM4, CLVS2, CRMP1, DISP3, GNAO1, HMBOX1, HSF4, KCNB1, LYSMD4, MADD, MMP15, NALF1, NKX2-5, NSD1, ONECUT2, PAX2, PI15, SPIRE2, STAG1, SULT1C4, TEX22, UFD1, WASF3, WDFY1, ZBTB6, ZFHX3, ZXDB
